Paper: PMC10721115
Source: Rummagene, which extracts columns of genes from supplementary tables. Genes are given as human symbols even where the study used another organism, and not in the table's order.

Column: NIHMS1946831-supplement-Supp_file_18.xlsx-Sheet1-Table_S20_Gene-wise_MAGMA_p-value_z-score_results_for_159_genes_in_glial_cells_Related_to_Figure_7
Caption: the 123 glia genes according to the MAGMA Z-statistic of gene-wise associations (Figure S5E; **Table S20**)
Genes (116): ABI2, ACSS1, ADCY2, ADCYAP1R1, ALDOC, ALS2CL, ANKRD6, AP3B2, ARRB1, B9D1, CADPS, CCDC39, CDH22, CHL1, CHST2, CNP, COLGALT2, CRIP2, CYP2J2, CYP4F2, DMD, DRC3, ELP4, ENTREP1, EPHA5, FABP7, FAT3, FBLN5, FGL2, FRMPD1, FRYL, GPR88, GRIA1, H2AZ2, IGSF10, IGSF11, IL1R1, IQCK, ITGA9, KCNB1, LANCL2, LFNG, LHFPL4, LRP4, LRRC23, LRRC4, LRRC4B, LRRIQ1, LRRN2, LSAMP, MAGI2, MAMDC2, MAPK8IP1, MCEE, MCF2L, MSI2, MYO16, NALCN, NLGN1, NNAT, NR2F1, NRXN1, OLFML1, P3H2, PAQR6, PAQR8, PCDHB4, PFKM, PGM1, PIK3R1, PKIG, PLCH1, PNMA8B, PPP2R2B, PRKCB, PSD2, PXMP2, QKI, RAB36, RBM45, RPGRIP1L, RSPH9, RUNDC3A, SAMD14, SCAPER, SCRG1, SEMA5B, SHC3, SHISAL1, SLC15A2, SLC24A4, SLC27A1, SLC4A3, SLC9A9, SMARCD3, SNX32, SORBS1, SORCS1, SOX2, SOX21, SOX6, SSBP4, TMEM108, TMEM200C, TMEM44, TRIM9, TST, ULK4, UNC13B, VSTM4, ZBTB18, ZHX1, ZHX3, ZNF521, ZNF606, ZSWIM5
